Gene lists read by software from the paper's tables and supplementary files (Rummagene). Names were converted to human gene symbols, whatever the organism studied; row order is not kept.

Genes (30): SON, SRRM1, ZFP91, MYO18A, WDHD1, H1-2, RBM14, NUP98, PRKAB1, ERCC6L, OSBPL10, SF1, TRIM28, RREB1, EDC4, MVD, DKC1, SLTM, SH2D3A, ZBTB7B, RPS6KA1, PATJ, DNTTIP2, PPIG, SLC38A2, KRT18, CDK12, PPP1R13L, SYTL4, NUMA1
Column: au0c00121_si_002.xlsx-Sheet1-Gene_name
Caption: au0c00121_si_002.xlsx

Paper: PMC8395645
